Paper: PMC9345846 (part 3 of 3)
Source: Rummagene, which extracts columns of genes from supplementary tables. Genes are given as human symbols even where the study used another organism, and not in the table's order.

Column: 125_2022_5718_MOESM2_ESM.xlsx-ESM_Table_5-Unnamed_7
Caption: from each donor batch were used to assess islet quality by profiling expression of **1**  (XLSX 399 kb)
Genes (356): CYSTM1, PSMB5, EDF1, SLIRP, COX7B, SELENOK, PAX6, B2M, RPL29, RBP4, RPS2, POLR2J, IAPP, MIF, NPM1, FTL, MT1X, ANAPC11, NDUFA6, SF3B6, TTR, RTRAF, NAP1L1, BTG2, ZBED11, TXN, RPS9, COX8A, SKP1, LAMTOR1, DSTN, RPS4Y1, RPL38, BTF3, TUBA1A, UQCR11, RPL22, RBX1, NEDD8, ATP5PF, SNRPD1, DYNLT1, ROMO1, SOD1, RPS10, RPS7, RPL15, SNU13, MTUS1, UBL5, PPA1, BZW1, TCEAL8, CSTB, RPL12, RPL27, RPL27A, RPLP0, RPS23, RPL22L1, DHRS2, RPLP2, GTF2H5, IGFBP5, ATP5ME, RPS4X, ATP6V1F, PERP, RPL4, TMEM258, DYNLRB1, UQCR10, PRG4, EIF3H, PPIB, CHCHD2, TMED2, RPS27L, RPL9, RPL37A, NDUFB2, RHOA, RPS11, RWDD1, UQCC2, HSPB1, ATP5MJ, RPL10A, IER3, SEC61B, RPS15A, UQCRH, PEMT, BNIP3, MYL6, STMN2, HSPA8, UBB, VGF, RPL36AL, RPL23, ATP5PD, MICOS10, SNRPE, C2CD4B, RPL28, NDUFAF3, RPS19, ACTB, RPL3, COX7A2L, ESD, RPS21, TPI1, NDUFB7, RPS3, TUBA1B, COPE, ALCAM, FTH1, RPLP1, GADD45B, ALDH1A1, LAMTOR2, RPL10, HNRNPA1, RPL32, CALM2, NDUFA11, COMMD6, CYCS, HSBP1, PHPT1, EEF1B2, NDUFB8, RPL14, S100A10, TUBB, COX4I1, ATP5MG, YWHAH, BRK1, ATP5MK, RAN, C12orf57, CHMP2A, RPL7, RPS24, EIF4A2, MDH2, ATP5MF, RPL21, NOP10, NDUFB9, UBE2D3, PARK7, MRPS33, RPL19, RPL18, SSR4, COX5B, POMP, TMA7, RPS13, RPS16, HSPA1B, TPT1, LAMTOR5, NDUFB4, UQCRB, PPIA, ATP5MC3, RPS29, TMSB4X, SERF2, DBI, C2CD4A, UFC1, ACTG1, RPL39, RPS20, FKBP11, UCHL1, SAP18, RPS15, HSP90AB1, EIF1, SLC25A6, LAMTOR4, TFF3, COX6B1, GPX3, POLR2F, NPY, HERPUD1, MICOS13, CHGA, TXNRD1, SQSTM1, POLR2L, PSMA7, UGDH, RPS5, RPL35, MT1E, GDI2, CIRBP, JUNB, COX7A2, ST13, RPS28, RPL41, DYNLL1, SRP9, PAPSS2, HINT1, RPL18A, PPDPF, RPS6, SEC61G, NDUFB1, FKBP2, CALM3, NBDY, RPL8, UBA52, TOMM7, PSMB3, S100A11, RPS8, RPL11, COX14, RPS18, EEF1A1, SMDT1, HSP90B1, ANAPC16, RABAC1, POLR2K, OAZ1, TMSB10, SUB1, PRDX5, RPL31, RPL5, NACA, SUMO2, SEM1, ATP5IF1, COX6C, COX17, RPL34, PPP1R1A, HSPE1, RPS17, KCNMA1, SPP1, GCLM, MRPL57, RSL24D1, RPL35A, CIB1, SF3B5, SDHC, S100A6, ERH, NDUFS5, CLU, RPS27, HSPA5, COPZ1, ATP5MC2, COPS9, RPS12, EIF3E, RPL24, ELOC, TNFRSF12A, SAT1, GAPDH, LSM3, LSM7, MT2A, ATP5PO, GPX4, OST4, ARL2, RPL13A, UQCRQ, RPS14, PSMA1, MORF4L1, PTMA, BEX1, SNRPD2, WDR83OS, H3-3B, ATP5F1E, FKBP1A, CUTA, NEFM, EIF3K, DNAJB1, NDUFB11, NDUFA1, PCSK1, EEF1D, UXT, ARPC3, SNRPG, ELOB, DEPP1, PLP2, TRMT112, TBCA, RPL7A, TSC22D1, RPL36, ATP1B1, ATOX1, RPL30, GUK1, INS, RBP1, COX6A1, SHISAL2B, HMOX1, SCD, RPL23A, RACK1, ADCYAP1, FAU, H3-3A, VKORC1, AGPAT2, RPL37, RPS25, TPD52, WNT4, COX7C, RPL6, RPS3A, GCG, GSTO1, MRPS21, SRP14, RPL26, ATP6V1G1, CFL1, RPL13, RPSA, ATP5MC1, VIM, PFDN5, RPS27A, SLC25A3

Column: 125_2022_5718_MOESM2_ESM.xlsx-ESM_Table_6-Unnamed_8
Caption: from each donor batch were used to assess islet quality by profiling expression of **1**  (XLSX 399 kb)
Genes (11): MT1X, NR4A2, H4C3, DDIT3, FTH1, MT2A, TXNIP, FOS, BTG2, NPY, HSPA1A

Column: 125_2022_5718_MOESM2_ESM.xlsx-ESM_Table_6-Unnamed_9
Caption: from each donor batch were used to assess islet quality by profiling expression of **1**  (XLSX 399 kb)
Genes (8): TXNIP, FOS, IER3, H4C3, NPY, DDIT3, NR4A2, DEPP1

Column: 125_2022_5718_MOESM2_ESM.xlsx-ESM_Table_6-Unnamed_10
Caption: from each donor batch were used to assess islet quality by profiling expression of **1**  (XLSX 399 kb)
Genes (12): H4C3, C2CD4B, TXNIP, H1-4, FOS, FTH1, RGS16, BTG2, DDIT3, IER3, NR4A2, NPAS4

Column: 125_2022_5718_MOESM2_ESM.xlsx-ESM_Table_6-Unnamed_11
Caption: from each donor batch were used to assess islet quality by profiling expression of **1**  (XLSX 399 kb)
Genes (8): HSPB1, RPS2, IER3, GADD45B, TXNIP, FOS, H4C3, BTG2

Column: 125_2022_5718_MOESM2_ESM.xlsx-ESM_Table_6-Unnamed_22
Caption: from each donor batch were used to assess islet quality by profiling expression of **1**  (XLSX 399 kb)
Genes (10): GADD45B, IER3, MT-ND3, NR4A1, NR4A2, RGS16, DEPP1, BTG2, C2CD4B, FOS

Column: 125_2022_5718_MOESM2_ESM.xlsx-ESM_Table_6-Unnamed_24
Caption: from each donor batch were used to assess islet quality by profiling expression of **1**  (XLSX 399 kb)
Genes (14): C2CD4B, DEPP1, BTG2, ZNF331, GADD45B, RPS2, MT-ND3, NPY, NR4A1, RGS16, IER3, NR4A2, IAPP, NPAS4

Column: 125_2022_5718_MOESM2_ESM.xlsx-ESM_Table_6-Unnamed_25
Caption: from each donor batch were used to assess islet quality by profiling expression of **1**  (XLSX 399 kb)
Genes (8): C2CD4B, DEPP1, HSPB1, IER3, RPS4X, MT-ND3, MT-ND6, GADD45B

Column: 125_2022_5718_MOESM2_ESM.xlsx-ESM_Table_6-Unnamed_28
Caption: from each donor batch were used to assess islet quality by profiling expression of **1**  (XLSX 399 kb)
Genes (21): CPE, IER3, IFT25, MT2A, VGF, MT-CYB, INS, MT-ND3, PCSK1N, IGFBP2, IAPP, MT-ND1, JUN, MT-ND5, HSPB1, FOS, C2CD4B, NLRP1, RPS2, MT-CO2, PDK4

Column: 125_2022_5718_MOESM2_ESM.xlsx-ESM_Table_6-Unnamed_37
Caption: from each donor batch were used to assess islet quality by profiling expression of **1**  (XLSX 399 kb)
Genes (5): HSPB1, INS, MT-ND3, PCSK1N, VGF

Column: 125_2022_5718_MOESM2_ESM.xlsx-ESM_Table_6-Unnamed_39
Caption: from each donor batch were used to assess islet quality by profiling expression of **1**  (XLSX 399 kb)
Genes (19): HSPB1, MT-CYB, MT-CO2, MT-ND3, IER3, RPS2, PDK4, JUN, IAPP, MT-ND1, IGFBP2, PCSK1N, INS, NLRP1, CPE, VGF, C2CD4B, MT2A, MT-ND5

Column: 125_2022_5718_MOESM2_ESM.xlsx-ESM_Table_6-Unnamed_42
Caption: from each donor batch were used to assess islet quality by profiling expression of **1**  (XLSX 399 kb)
Genes (13): MT-ND3, H4C3, RPS29, EZR, INHBA, HSPA1A, JUNB, RPL38, INS, RPL37A, IRF1, FOS, GADD45B

Column: 125_2022_5718_MOESM2_ESM.xlsx-ESM_Table_6-Unnamed_52
Caption: from each donor batch were used to assess islet quality by profiling expression of **1**  (XLSX 399 kb)
Genes (7): IRF1, FOS, RPL37A, JUNB, INS, INHBA, EZR

Column: 125_2022_5718_MOESM2_ESM.xlsx-ESM_Table_6-Unnamed_53
Caption: from each donor batch were used to assess islet quality by profiling expression of **1**  (XLSX 399 kb)
Genes (7): RPS29, MT-ND3, INS, RPL38, GADD45B, JUNB, IRF1

Column: 125_2022_5718_MOESM2_ESM.xlsx-ESM_Table_6-Unnamed_56
Caption: from each donor batch were used to assess islet quality by profiling expression of **1**  (XLSX 399 kb)
Genes (11): H4C3, HSPB1, GCG, TTR, VMP1, PPY, SERPINA1, TIMP1, IER3, FTH1, INS

Column: 125_2022_5718_MOESM2_ESM.xlsx-ESM_Table_6-Unnamed_64
Caption: from each donor batch were used to assess islet quality by profiling expression of **1**  (XLSX 399 kb)
Genes (7): FTH1, H4C3, HSPB1, TTR, INS, VMP1, IER3

Column: 125_2022_5718_MOESM2_ESM.xlsx-ESM_Table_6-Unnamed_66
Caption: from each donor batch were used to assess islet quality by profiling expression of **1**  (XLSX 399 kb)
Genes (7): INS, JUN, KLF6, PCSK1N, MT2A, DEPP1, MT-ND3

Column: 125_2022_5718_MOESM2_ESM.xlsx-ESM_Table_6-Unnamed_74
Caption: from each donor batch were used to assess islet quality by profiling expression of **1**  (XLSX 399 kb)
Genes (6): MT-ND3, INS, DEPP1, KLF6, JUN, PCSK1N

Column: 125_2022_5718_MOESM2_ESM.xlsx-ESM_Table_6-Unnamed_77
Caption: from each donor batch were used to assess islet quality by profiling expression of **1**  (XLSX 399 kb)
Genes (19): INS, S100A6, HLA-B, H4C3, IER3, IAPP, PFN1, RPS2, ACBD3, TXNIP, ZNF331, MT-ND3, FTH1, FOS, SLC38A2, NR4A1, GADD45G, RGS16, NR4A2

Column: 125_2022_5718_MOESM2_ESM.xlsx-ESM_Table_6-Unnamed_85
Caption: from each donor batch were used to assess islet quality by profiling expression of **1**  (XLSX 399 kb)
Genes (14): PFN1, RPS2, IAPP, TXNIP, GADD45G, H4C3, MT-ND3, RGS16, IER3, FTH1, S100A6, FOS, HLA-B, INS

Column: 125_2022_5718_MOESM2_ESM.xlsx-ESM_Table_6-Unnamed_86
Caption: from each donor batch were used to assess islet quality by profiling expression of **1**  (XLSX 399 kb)
Genes (7): H4C3, NR4A2, ZNF331, NR4A1, TXNIP, SLC38A2, ACBD3

Column: 125_2022_5718_MOESM2_ESM.xlsx-ESM_Table_6-Unnamed_88
Caption: from each donor batch were used to assess islet quality by profiling expression of **1**  (XLSX 399 kb)
Genes (46): GADD45A, TPI1, ACTG1, RPS3, RPL8, TMSB4X, TUBA1B, RPL7, IAPP, RPL27A, RPL10A, MT-ND6, RPLP2, C2CD4B, NICOL1, RPL14, PFN1, RPS4Y1, IER3, RPS4X, PCSK1N, RPL13A, S100A6, ACTB, VGF, PPP1R1A, RPL10, RPL9, RACK1, DEPP1, RPS20, NLRP1, NR4A2, MT-ND3, GADD45B, RPS6, RPL19, H3-3B, HLA-B, RPS2, RPL18A, RPS5, RPL7A, INS, GAPDH, HSPB1

Column: 125_2022_5718_MOESM2_ESM.xlsx-ESM_Table_6-Unnamed_96
Caption: from each donor batch were used to assess islet quality by profiling expression of **1**  (XLSX 399 kb)
Genes (40): RPL19, TMSB4X, RPS20, PCSK1N, ACTB, HLA-B, HSPB1, RPL27A, RPS5, VGF, RPLP2, RPL7A, MT-ND3, RPL9, C2CD4B, GAPDH, IAPP, RACK1, TPI1, TUBA1B, ACTG1, PPP1R1A, INS, NLRP1, RPL8, RPL13A, RPL10, RPL10A, RPL18A, H3-3B, RPS6, NICOL1, MT-ND6, IER3, RPL7, RPS2, RPL14, S100A6, GADD45B, PFN1

Column: 125_2022_5718_MOESM2_ESM.xlsx-ESM_Table_6-Unnamed_97
Caption: from each donor batch were used to assess islet quality by profiling expression of **1**  (XLSX 399 kb)
Genes (7): IER3, GADD45A, RPS4Y1, DEPP1, RPS3, RPS4X, NR4A2

Column: 125_2022_5718_MOESM2_ESM.xlsx-ESM_Table_7-ESM_Table_7_DEG_in_PCDH7-high_vs_PCDH7-low_cells
Caption: from each donor batch were used to assess islet quality by profiling expression of **1**  (XLSX 399 kb)
Genes (61): RPL13A, RPL12, RPL35A, RPS24, RPS27A, RPS27, RPL11, RPL18A, RPL15, RPS15, RPL34, RPS29, RPS12, RPLP2, RPS16, RPL7, RPL39, RPS13, UBA52, RPS3, ACTG1, RPL35, RPS25, RPL29, FTL, TTR, RPS5, RPL32, RPL41, RPS3A, EEF1A1, DEPP1, UQCRB, SLC25A6, RPL27, RPS6, RPL26, RPL37, RPS20, RPL27A, RPS28, TPT1, RPS18, RPS15A, RPL6, RPL14, RPL23A, RPS14, RPL28, RPS8, RPL9, RPS4X, RBP4, RPL4, RPL31, COX4I1, RPL21, RPL37A, RPL38, RPL19, COX7C

Column: 125_2022_5718_MOESM2_ESM.xlsx-ESM_Table_7-Unnamed_7
Caption: from each donor batch were used to assess islet quality by profiling expression of **1**  (XLSX 399 kb)
Genes (65): COX4I1, TTR, RPL37A, RPL27A, RPS3A, RPS4X, RPS18, RPS13, TSC22D1, RPS16, RBP4, RPL26, RPS3, RPL6, DEPP1, RPL38, EEF1A1, RPL14, RPL7, RPL19, RPS20, RPL12, RPL35, RPS8, UBA52, RPS14, RPL37, RPL23A, RPL4, RPL28, RPL35A, RPS27A, UQCRB, RPS27, RPL11, TPT1, RPS28, RPL15, RPL13A, COX7C, SPP1, RPL27, RPS29, RPL34, RPS24, ACTG1, SLC25A6, RPS6, RPL41, RPS25, FTL, RPS12, RPL32, RPS15, RPL21, NEFM, RPLP2, RPL18A, RPS5, RPL31, RPL39, RPS15A, RPL29, PCDH7, RPL9
